Paper: PMC8415592
Source: Rummagene, which extracts columns of genes from supplementary tables. Genes are given as human symbols even where the study used another organism, and not in the table's order.

Column: pone.0256979.s003.xlsx-COSMICv87_HNSCC-Gene_name
Caption: optimized for head and neck squamous cell carcinoma (HNSCC), involving oral cancer (S1 and **S2**)  Frequent somatic mutations found on head and neck squamous cell carcinoma of COSMIC dataset.(XLSX)  Click here for additional data file
Genes (58): ABL2, ACVR2A, AFF3, AKAP9, ALK, ATM, BCORL1, BCR, BIRC6, BRAF, CARD11, CASP9, CBFA2T3, CDKN2A, CLIP1, CLTCL1, CYP2C8, DNM2, EGFR, ERBB4, FANCA, FANCD2, FES, HLA-A, HRAS, KAT6B, KMT2C, LRP1B, LZTR1, MACC1, MAML2, MAP3K1, MET, NCOR1, NCOR2, NKX2-1, NOTCH1, NOTCH2, NUMA1, NUTM2A, PABPC1, PDE4DIP, PIK3CA, PMS2, PPP2R1A, PRDM2, PREX2, RGPD3, RPL10, SIRPA, TAL1, TCF3, TNC, TP53, USP6, WNK2, ZNF384, ZNF479

Column: pone.0256979.s004.xlsx-Sheet1-Gene_List
Caption: these given mutations were summarized to produce the panel with the most frequent genes (**S3 Table**)  Gene list of customized targeted sequencing panel.(XLSX)  Click here for additional data file
Genes (8): ADD1, ADGRL2, AFF3, ATM, ATP8B2, BCORL1, BIRC6, BRAF

Column: pone.0256979.s004.xlsx-Sheet1-Unnamed_1
Caption: these given mutations were summarized to produce the panel with the most frequent genes (**S3 Table**)  Gene list of customized targeted sequencing panel.(XLSX)  Click here for additional data file
Genes (7): BRCA2, CFAP47, CFAP65, CHD2, CLIP1, CLTCL1, CNTN4

Column: pone.0256979.s004.xlsx-Sheet1-Unnamed_2
Caption: these given mutations were summarized to produce the panel with the most frequent genes (**S3 Table**)  Gene list of customized targeted sequencing panel.(XLSX)  Click here for additional data file
Genes (7): CTNNA3, EP300, EPHA2, FANCD2, FAT2, FES, FGFR3

Column: pone.0256979.s004.xlsx-Sheet1-Unnamed_3
Caption: these given mutations were summarized to produce the panel with the most frequent genes (**S3 Table**)  Gene list of customized targeted sequencing panel.(XLSX)  Click here for additional data file
Genes (8): H3C3, HEATR5B, HIP1R, HOOK2, IGSF9B, ITCH, KIR3DL2, KMT2B

Column: pone.0256979.s004.xlsx-Sheet1-Unnamed_4
Caption: these given mutations were summarized to produce the panel with the most frequent genes (**S3 Table**)  Gene list of customized targeted sequencing panel.(XLSX)  Click here for additional data file
Genes (8): KMT2C, KRT5, LRP1B, LZTR1, MACC1, MAPK1, MET, NBEAL2

Column: pone.0256979.s004.xlsx-Sheet1-Unnamed_5
Caption: these given mutations were summarized to produce the panel with the most frequent genes (**S3 Table**)  Gene list of customized targeted sequencing panel.(XLSX)  Click here for additional data file
Genes (5): NCOR1, NFE2L2, NLRP11, PABPC1, PDE4DIP

Column: pone.0256979.s004.xlsx-Sheet1-Unnamed_6
Caption: these given mutations were summarized to produce the panel with the most frequent genes (**S3 Table**)  Gene list of customized targeted sequencing panel.(XLSX)  Click here for additional data file
Genes (9): PLCB3, PLPPR4, PTPN14, PTPN21, RAC1, RGPD3, RYR1, TAL1, TGFBR2

Column: pone.0256979.s004.xlsx-Sheet1-Unnamed_7
Caption: these given mutations were summarized to produce the panel with the most frequent genes (**S3 Table**)  Gene list of customized targeted sequencing panel.(XLSX)  Click here for additional data file
Genes (8): TNPO3, TP53, TRPM3, TTN, TULP4, UPF1, USP7, VPS13D

Column: pone.0256979.s005.xlsx-Sheet1-GeneSymbol
Caption: mainly dependent on saliva from five patients with recurrent cancer (Fig 3C, Table 2, **S4 Table**)  The results of ctDNA detection in both plasma and saliva.(XLSX)  Click here for additional data file
Genes (40): ADD1, ADGRL2, AJUBA, ATP8B2, BRCA2, CASP8, CDKN2A, CFAP47, CFAP65, CHD2, CNTN4, CTNNA3, FAT1, FAT2, FBXW7, HIP1R, HOOK2, HRAS, IGSF9B, ITCH, KMT2B, LRP1B, NBEAL2, NLRP11, NOTCH1, NPHS1, NSD1, PLCB3, PLPPR4, PTPN14, PTPN21, RYR1, TNPO3, TP53, TRPM3, TTN, TULP4, UPF1, USP7, VPS13D

Column: pone.0256979.s002.xlsx-TCGA-HNSC-gene
Caption: a panel optimized for head and neck squamous cell carcinoma (HNSCC), involving oral cancer (**S1**)  Frequent somatic mutations found on head and neck squamous cell carcinoma of TCGA dataset.(XLSX)  Click here for additional data file
Genes (203): ADCY1, AJUBA, AKAP9, ALPK1, ANKHD1-EIF4EBP3, ANKRD11, ANXA6, AP1G2, APC, ASXL1, ATP10B, ATP6AP2, ATP7B, B2M, BCAN, BLTP1, BRD10, C9, CAPN2, CASP8, CATSPER1, CCDC110, CCDC191, CCSER2, CDH12, CDH7, CDH9, CDKN2A, CFAP95, CHCHD4, CNNM3, COL22A1, CORO2B, CREBBP, CRYGS, CSMD3, CTCF, CTNNA2, DCLK1, DENND5B, DHX15, DLG5, DNAH5, DNAH6, DRC7, DUSP6, EDIL3, ELF4, EP300, EPHA2, EPHA3, EPHA6, EPHB3, ERN2, ESRRA, FANCD2OS, FAT1, FBXL13, FBXW7, FCAR, FGFR3, FLG, FXYD5, GABBR2, GABRA2, GIGYF2, GRM8, H2BC21, H3-3B, H3C11, H3C3, H4C3, HCRTR2, HENMT1, HLA-A, HLA-B, HOXB5, HRAS, HUWE1, IFNGR1, IFT140, IL17A, ITGB1, IVD, KCNA4, KCNT2, KDM6A, KIR3DL2, KMT2B, KMT2D, KRT5, KRT6A, KSR2, LAMB4, LDLR, LINGO2, LRRC4C, LRRN3, MAEL, MAGEB3, MAP2, MAP3K19, MAP3K7, MAPK1, MASP1, MB21D2, MBOAT7, MCF2L, MGAM, MMP16, MSLN, MUC16, MYC, MYH13, MYH7, MYH9, MYO15A, MYOM1, NCOR1, NFE2L2, NLRP5, NLRP8, NOTCH1, NRAP, NRCAM, NRXN1, NSD1, OBP2A, OR11H12, OR2D3, OR2T34, OR4C15, OR4F15, OR8I2, PARP2, PCDHA10, PDZD2, PIK3C2G, PIK3CA, PIK3CG, PKHD1L1, PKN1, PLEKHG4, PLXNA2, PLXND1, POLI, PPP4R4, PRB3, PRCC, PRDM9, PRKDC, PSG4, PSG8, PTN, RAC1, RAP1B, RBP3, RHBDF1, RHOA, RNASE3, RP1L1, RPA1, RRP12, RTKN, SFI1, SGCE, SLC24A4, SLC34A1, SLC38A9, SLC5A7, SLC75A1, SLCO1C1, SMARCA4, SMTN, SP140L, STRC, SYT6, TAF1L, TBX21, TDRD6, TENM1, TGFBR2, THSD7A, TMEM132D, TMEM215, TMEM248, TMTC2, TNIK, TNN, TP53, TRHR, TSHZ3, TSPOAP1, TSPYL5, WASHC2C, WASL, WDR70, WTAP, ZBTB20, ZFHX4, ZNF43, ZNF510, ZZZ3
